Paper: PMC6398561
Gene lists read by software from the paper's tables and supplementary files (Rummagene). Names were converted to human gene symbols, whatever the organism studied; row order is not kept.

Column: jad-67-jad180482.nxml--Gene
Caption: Italian ancestry. Demographic features and clinical data (age at onset, MMSE) are reported in **Table 1**  Demographic, clinical features, and presence of rare/common risk variants in candidate genes in early onset dementiaTREM2GRNFUSPSEN2MAPTVCPNOTCH3
Genes (7): FUS, GRN, MAPT, NOTCH3, PSEN2, TREM2, VCP
